Paper: PMC13601937
Source: Rummagene, which extracts columns of genes from supplementary tables. Genes are given as human symbols even where the study used another organism, and not in the table's order.

Column: JDR-2026-9928022-s001.docx-0-1
Genes (23): BAX, BCL2, CASP3, CCND1, CDKN1A, CYP1A1, IL6, KLK1, KRAS, LPA, MACF1, MAPK14, MAPT, MMP1, MMP2, MMP7, MMP9, NES, NFKB1, PTPN1, SIRT3, TP53, TWIST1

Column: JDR-2026-9928022-s001.docx-0-2
Genes (23): AKT1, CASP8, CDK4, CDKN1B, GFAP, NOS2, NOS3, NQO1, PIK3C3, PKM, PLAT, PLG, PROC, PRTN3, PTGS2, PTPN2, RAF1, ROCK1, ROCK2, SMAD7, STAT3, TNF, UGT1A1

Column: JDR-2026-9928022-s001.docx-0-3
Genes (23): ACTA2, ADIPOQ, ADRB2, BCL2L1, BIRC5, CASP9, CDK2, CTNNB1, CYP2C19, ESR1, FOS, HMOX1, LRP1, PTX3, SLC2A4, SMAD3, SPARC, TGFB1, TMPRSS6, TNFSF10, VDAC1, VIM, WNT5A

Column: JDR-2026-9928022-s001.docx-0-4
Genes (23): AIFM1, AKT3, ALDH1A1, ANXA5, APOC1, AR, ATF6, ATM, BAMBI, BDNF, BMP4, BRCA1, CDKN2A, CXCL8, CYP1A2, CYP3A4, FN1, GSK3B, GSTP1, NFKBIA, PXDN, SRC, WT1

Column: JDR-2026-9928022-s001.docx-0-5
Genes (23): CAPN1, CASP7, CAT, CCL17, CCR3, CD44, CDC42, CDH1, CLDN1, COL1A1, JUN, LRP5, MAPK1, MAPK3, MYC, NOS1, NR1I2, PARP1, PLAU, PPARG, RAC1, THRB, XBP1

Column: JDR-2026-9928022-s001.docx-0-6
Genes (22): ABCB1, ACSL1, ACTA1, CREB1, CSF2, CXCR4, CYP2C9, CYP2D6, DNMT1, EP300, EPCAM, ERBB2, ERBB3, PRKCD, PRSS1, PTGS1, PTPN6, RAC2, RELA, RHOA, TIMP2, VEGFA

Column: JDR-2026-9928022-s001.docx-0-7
Genes (22): AHR, AKR1B10, ALB, ATP6V1E1, C1S, CAV1, CCL2, CFB, CFI, CHEK2, ERN1, FADD, FGF2, FOXO3, GBA1, GSR, HBEGF, HK2, HMGB1, HNF4A, RPS6KB1, TLR4

Column: JDR-2026-9928022-s001.docx-0-8
Genes (22): CLU, CMA1, COL6A1, CORIN, CTSD, CTSG, CYCS, DDIT3, DGAT1, ELANE, HRAS, ICAM1, IFNA2, ILK, IRS1, JAK1, JAK2, KDR, KEAP1, LPL, RRAD, TPO

Column: JDR-2026-9928022-s001.docx-0-9
Genes (20): ESR2, F10, F12, F2, F2RL1, F7, F9, FAS, FASLG, FOXO1, MAPK8, MMP10, MPO, MTOR, MYD88, NANOG, NFE2L2, NPPA, RXRA, TRPV4

Column: JDR-2026-9928022-s001.docx-0-10
Genes (22): GPX1, GZMB, HGF, HP, HSPA5, INPPL1, INS, ITGA6, ITGAM, ITPR1, NR1H3, NR3C1, NRAS, NTS, PECAM1, PIK3CA, POU5F1, PPARA, PPARD, PRL, SERPINE1, TUBB3
